Source: Rummagene, which extracts columns of genes from supplementary tables. Genes are given as human symbols even where the study used another organism, and not in the table's order.

Genes (20): APC CD38 CEACAM1 CLEC7A FCGR1A GBP5 HIVEP1 IRF7 ITPR2 KDM5D KMT2D LTB4R2 NECTIN2 OGT PHYKPL PTPRC RAPGEF2 SOCS3 TPR YES1
Column: v1.xml-Table_2-Gene

Paper: PMC12498283
